Paper: PMC10608800
Source: Rummagene, which extracts columns of genes from supplementary tables. Genes are given as human symbols even where the study used another organism, and not in the table's order.

Column: v1.xml-Table_2-Top_Down-Regulated_Genes; v1.xml-Table_3-Top_Down-Regulated_Genes
Genes (42): PLD4 TLR5 FXYD7 TGFA CCR3 TICAM1 OLFM4 PPP2R2B CD40LG G0S2 SOCS1 CYP2S1 ANKRD22 HIF1A NFKBIA TIGD3 CAMP EIF2AK2 NFKB1 TGM2 LCN2 OSM LGALS2 MMP8 C3 ADAMTS10 CYP1B1 MAP3K8 IRF7 MAPK14 CCL3 TLR2 CCL20 CEBPB HGF TLR4 S100A8 ALOX15 FCER1A GPR84 TNFAIP6 NFE2L2
